Paper: PMC7530231
Source: Rummagene, which extracts columns of genes from supplementary tables. Genes are given as human symbols even where the study used another organism, and not in the table's order.

Column: mmc1.docx-0-Gene_name
Caption: Supplementary data 1
Genes (48): HOXB4 DLL3 FOXA2 EMP3 SNAP25 KCNB1 TSHZ1 HOXA10 CCND1 MST1R HOXA6 IGFBP2 PTCH1 SATB2 SMAD3 CCNG1 FGFR2 CHRD HOXA3 CACNA1D EPHA2 NKX2-2 UNC13A GAPDH HOXA7 EPHB4 PLCE1 ERBB2 NEUROD1 ONECUT2 TNFRSF10B SCN3B PLPP1 SFN PROX1 HOXA9 EDN1 PTK2B KCNH2 KCNC3 STX1A HOXA5 SCN8A KCNC1 SCN3A PPARG RAPGEF4 KCNJ11
